Gene lists read by software from the paper's tables and supplementary files (Rummagene). Names were converted to human gene symbols, whatever the organism studied; row order is not kept.

Genes (7): CD63, METTL3, METTL14, CD81, WTAP, FTO, ALKBH5
Column: Table1.docx-1-Antibody

Paper: PMC12185438
